Paper: PMC10326653
Source: Rummagene, which extracts columns of genes from supplementary tables. Genes are given as human symbols even where the study used another organism, and not in the table's order.

Column: ol-26-02-13925.pdf-2-HK2_and_LDHA
Genes (5): G6PD, LDHA, PFKFB2, PKM, SLC2A1
